Source: Rummagene, which extracts columns of genes from supplementary tables. Genes are given as human symbols even where the study used another organism, and not in the table's order.

Genes (111): MCM3, CDC16, PKMYT1, CDC25A, CDKN2D, MCM7, CDC26, TGFB3, ESPL1, CDKN2A, CDKN2B, RBL1, ANAPC4, SMC1B, HDAC2, MAD2L1, YWHAZ, PRKDC, SFN, CCNE2, ABL1, TGFB1, ANAPC10, CCNE1, MAD2L2, SKP1, CDKN2C, MDM2, CCNB3, E2F2, CDKN1A, SMAD2, CHEK2, CDC23, SMAD3, CDKN1B, BUB1B, DBF4, CDK17, MAD1L1, CDC7, ATM, ANAPC11, CDK6, CDK20, TGFB2, CUL1, CDK1, SMC1A, RBL2, RB1, MCM4, CDC25B, PTTG1, GADD45B, CCNA1, YWHAQ, GADD45A, BUB3, YWHAG, ATR, ANAPC7, CDK2, ANAPC1, CDC25C, CDK12, GSK3B, CDC20, YWHAB, E2F3, WEE1, CCNH, YWHAH, TP53, CDC14A, YWHAE, MCM2, PTTG2, FZR1, SKP2, CDK13, EP300, PLK1, TFDP1, ANAPC5, CCNB1, CCND1, CCND2, CREBBP, CHEK1, ANAPC2, CDK9, HDAC1, CDC6, CDK4, E2F1, CCNB2, PCNA, CDK15, GADD45G, BUB1, CDK7, RBX1, CCND3, MCM6, CCNA2, SMAD4, CDKN1C, CDC27, MCM5, CDC14B
Column: mmc2.xlsx-Cell_Cycle-Unnamed_1

Paper: PMC12663737
